Gene lists read by software from the paper's tables and supplementary files (Rummagene). Names were converted to human gene symbols, whatever the organism studied; row order is not kept.

Genes (6): VPS37D STX8 UTP14A SEPTIN5 PLCD1 ZNF35
Column: v1.xml-Table_2-Salmon

Genes (10): P4HA1 SPAG4 HILPDA ICAM5 INSIG2 P4HA2 ANG ANGPTL4 KDM3A BNIP3
Column: v1.xml-Table_2-RosyBrown

Genes (9): SIRT1 RO60 SPOP CCNI SNTB2 DIAPH2 ZNF275 PODXL PCMT1
Column: v1.xml-Table_2-Gold

Genes (7): JAM3 MLLT3 TMSB15A CLDN7 MAGED2 RAI1 USP3
Column: v1.xml-Table_2-Green

Genes (5): SSBP2 FXYD6 TTC3 TTLL1 COL2A1
Column: v1.xml-Table_2-Pink

Genes (7): F2RL1 ISG20 SH2B3 KREMEN2 TNFRSF12A HAND1 EMILIN2
Column: v1.xml-Table_2-DeepSkyBlue

Genes (8): RAB20 SAV1 ZDHHC19 QSOX1 MAP4K1 RAB38 TLE2 ELL2
Column: v1.xml-Table_2-Wheat

Paper: PMC3432273
